Paper: PMC12304276
Gene lists read by software from the paper's tables and supplementary files (Rummagene). Names were converted to human gene symbols, whatever the organism studied; row order is not kept.

Column: 41598_2025_13361_MOESM2_ESM.xlsx-Sheet1-Supplementary_Table_1_The_co-expression_genes_of_the_PRDXs_family_members
Genes (205): A2ML1, ABAT, ABCA8, ABCA9, ABCC11, ABCC8, ABI3BP, ACER2, ACTL8, ADAMTS12, ADAMTS15, ADAMTS16, ADCY5, ADGRV1, ADH1B, ADIPOQ, AFF3, AGR2, AGR3, AGTR1, AK5, AMY1A, ANKRD30A, AR, ATP1A2, BICC1, BIRC5, BPIFB1, C5AR2, C7, CA9, CACNA1D, CACNA2D1, CAPN8, CCDC170, CCNT1, CDKL5, CHAD, CILP, CLGN, CLIC6, CLSTN2, CNTN1, COL14A1, COL17A1, COL4A6, CPA3, CPB1, CRABP1, CST9, CTTNBP2, CX3CR1, CYP4X1, CYP4Z1, DACH1, DDI2, DNAH5, DNAJC12, DNALI1, DUSP9, EDIL3, ELOVL2, ERBB4, ERICH3, ESR1, FGF10, FMN1, FOXA1, FSIP1, FYB2, GAL, GALNT5, GCNT4, GFRA1, GLRA3, GP2, GREB1, GRIK3, GRPR, HCAR1, HEPACAM2, HIPK3, HMCN1, HORMAD1, HOXB13, IGDCC3, IGSF9B, IL6ST, INAVA, INPP4B, ITGA8, ITIH6, KCND3, KCNH1, KCNJ3, KERA, KIF5C, KIRREL1, KLHDC7A, LAMA3, LIN7A, LONRF2, LRP1B, LRP2, LRRC4C, LYPD6, MAMDC2, MAPT, MAST4, MGAT5, MLPH, MMRN1, MS4A2, MSLN, MUC6, MYH11, NAT1, NAV3, NCAM2, NCOA2, NEK10, NFATC2, NLRP5, NMU, NPY1R, OGN, OMD, ORM1, ORM2, PARD3B, PCDH19, PCDHGA9, PCDHGB7, PDZK1, PGR, PIEZO2, PLAAT1, PLCH1, PLXNC1, PNMA2, PRAME, PREX2, PRKG1, PTGER3, PTPRT, RALGAPA2, RANBP3L, RAPGEF6, RASEF, RASSF6, RGS22, RUNX1T1, S100A7, S100A8, SBSN, SCGB2A2, SCN2B, SCN7A, SCUBE2, SERINC5, SERPINA11, SERPINA5, SHISA6, SLC16A6, SLC18A2, SLC24A2, SLC28A3, SLC44A4, SLC4A8, SLIT2, SNURF, SORCS1, SPATA13, SRARP, ST8SIA6, STUM, SUSD3, SVEP1, SYT1, SYT9, SYTL5, TBC1D9, TCN1, TFF1, TFF3, THSD4, TMC5, TMEM150C, TMEM26, TMSB15A, TNN, TPRG1, UBE2C, UGCG, UNC5C, VIPR2, VSTM2A, VWA2, WNK4, ZBTB16, ZKSCAN8, ZNF366, ZNF385B, ZNF699, ZSCAN23
